Paper: PMC9068765 (part 1 of 2)
Gene lists read by software from the paper's tables and supplementary files (Rummagene). Names were converted to human gene symbols, whatever the organism studied; row order is not kept.

Column: 41467_2022_29960_MOESM13_ESM.xlsx-mutations_clinical_associations-Gene
Caption: tumors were of higher grade (p = 0.001) and associated with HBV (p = 0.0**10**)  Supplementary Data 10
Genes (13): ALB, APOB, ARID1A, ARID2, AXIN1, CDKN1A, CDKN2A, CTNNB1, GPAM, KEAP1, RB1, TP53, TSC2

Column: 41467_2022_29960_MOESM9_ESM.xlsx-Overall_phosphorylation-gene_name
Caption: phosphorylation sites with and without normalization by overall protein levels. Differential expression analyses revealed **6**  Supplementary Data 6
Genes (905): AAK1, ABCB11, ABCC2, ABCC4, ABCC6, ABHD15, ABI1, ABI2, ABLIM1, ABLIM2, ABLIM3, ACACB, ACAP1, ACBD4, ACOX2, ACSL1, ACSL4, ACSS2, ACTL6A, ACTN4, ADAM10, ADAM9, ADCY6, ADCY9, ADD1, ADH1A, ADH1B, ADH4, ADRM1, AFDN, AGAP2, AGFG1, AGXT2, AHCTF1, AHNAK, AHNAK2, AKAP1, AKAP12, AKAP13, AKT1S1, ALDH1A1, ALDH1L1, ALDH2, ALDOB, ALDOC, AMDHD1, ANKRD17, ANKRD26, ANKRD27, ANKRD28, ANKS1A, ANKS6, ANTXR1, APBB2, APIP, APOA5, APOB, APOL3, AR, ARF4, ARFGAP2, ARFIP1, ARG1, ARHGAP12, ARHGAP17, ARHGAP21, ARHGAP35, ARHGAP45, ARHGAP6, ARHGAP9, ARHGEF10L, ARHGEF12, ARHGEF2, ARHGEF26, ARHGEF28, ARHGEF40, ARL6IP6, ARMC10, ARVCF, ASAP1, ASCC2, ASGR2, ASH1L, ASH2L, ASPDH, ASS1, ASXL2, ATF7, ATG9A, ATN1, ATP11C, ATP13A1, ATXN2L, AUTS2, BAD, BAG3, BAZ2A, BCKDHA, BCKDK, BCL3, BCL9, BCL9L, BCLAF1, BCLAF3, BHMT, BICRA, BLTP1, BLTP3B, BLVRA, BOD1L1, BOK, BPTF, BRAP, BRD9, BRMS1L, BUD13, C11orf52, C16orf86, C1orf198, C2CD3, CABLES1, CAD, CAMK2B, CAMK2D, CAMK4, CAMSAP3, CAP1, CAP2, CARHSP1, CARMIL3, CASKIN2, CAT, CAVIN2, CBL, CBX3, CBX8, CCDC120, CCDC6, CCDC86, CCS, CD163L1, CDC20, CDH11, CDK12, CDK17, CDKN1A, CENPA, CENPC, CEP131, CEP170, CFL1, CFTR, CGN, CHAF1B, CHAMP1, CHGB, CKAP4, CLCC1, CLCN7, CLDN12, CLDN5, CLIC6, CLIP1, CLIP2, CLN3, CMIP, CNKSR3, CNNM3, CNNM4, CNOT12, CNP, COBL, COBLL1, COG4, COIL, CPEB4, CPS1, CRACD, CRB3, CRTC2, CRTC3, CRYBG3, CSPP1, CTDSPL2, CTNNAL1, CTNND1, CTTNBP2NL, CUL4A, CUL4B, CUL9, CYB5R3, CYP2A6, CYP2B6, CYP2C9, DAB2, DAPK2, DBNL, DBP, DBT, DCDC2, DCLK1, DCXR, DDTL, DDX17, DDX21, DDX3X, DDX47, DEK, DENND4A, DENND4C, DHCR7, DHX29, DIAPH1, DLC1, DLG1, DNAJC25, DNAJC8, DNM1L, DNMT1, DNPH1, DOCK10, DOCK4, DPYSL2, DPYSL3, DSC2, DSN1, DTNA, DTX3L, DUSP16, DUT, DYNC1H1, ECHS1, EDC3, EFNB1, EGFR, EGLN1, EHBP1, EHHADH, EI24, EIF3H, EIF4B, EIF4G3, EIF5B, ELAVL1, ELF3, ELFN1, ELP4, EML3, EML4, EMSY, ENAH, EPB41, EPB41L1, EPB41L5, EPN1, EPS8, EPS8L2, EPS8L3, ERF, ERRFI1, ESPN, EVA1A, EXOC3L1, EXOC3L4, EZH2, FAF1, FAM117B, FAM169A, FAM171A1, FAM53B, FAM53C, FANCD2, FARP1, FBP1, FCHO2, FGA, FGD1, FGD4, FHIP1B, FILIP1L, FIP1L1, FKBP5, FLNA, FLNC, FMO5, FNBP4, FOXK1, FOXK2, FRK, FTCD, FTH1, FUBP3, FXYD1, FYB1, FZD6, GAB2, GAPDH, GAS2, GCGR, GGT7, GIGYF1, GIGYF2, GIPC2, GIT1, GJB1, GLUD1, GMPR2, GOLGA2, GOLGA3, GOLM1, GOLPH3, GON4L, GORASP2, GPAM, GPATCH8, GPHN, GPI, GPR39, GPRIN3, GRB14, GSTA1, GSTO1, GTF2F1, GTF3C1, GTF3C4, GTSE1, GYS2, H1-0, H1-4, H2AX, HAO2, HCFC1, HDAC4, HDGFL2, HDIP1, HEPACAM, HIRIP3, HIVEP1, HMGA1, HMGCS2, HMGN3, HNRNPA2B1, HNRNPA3, HNRNPK, HNRNPUL2, HPS5, HRC, HSD17B13, HSP90B1, HSPA1A, HSPA4, HSPB1, HSPH1, HTATSF1, HYCC2, IDH1, IFI16, IL32, INCENP, INSR, IQGAP1, IQGAP2, IQSEC1, IRAG1, IRF2BP2, IRS1, IRS2, ISCU, ISOC1, IST1, ITGB1, ITPR2, ITPR3, ITPRID2, ITSN1, JCAD, JUP, KANK1, KANK2, KANSL1, KBTBD11, KIAA1217, KIAA1671, KIF1B, KIF1C, KIF20A, KIF3A, KIF5B, KLC1, KLC2, KLF9, KLHDC7A, KMT2A, KMT2D, KMT2E, KPNA2, KSR1, LAD1, LARP1, LARP1B, LCOR, LCP1, LEO1, LIG1, LILRB5, LIMA1, LIME1, LMCD1, LMNA, LMNB1, LMNB2, LMO7, LMOD1, LRRC41, LRRFIP1, LSG1, LSP1, LSR, MACF1, MACROH2A1, MAGED2, MAGI1, MAGIX, MAP1A, MAP1B, MAP1S, MAP2, MAP2K4, MAP4, MAP7, MAP7D1, MAPK1, MAPT, MARCKS, MARCKSL1, MAST2, MAST3, MAST4, MBP, MCCC1, MCM2, MCM3AP, MCM9, MCRIP1, MCRIP2, MDC1, MDM2, MEF2D, MEPCE, MFF, MGA, MIA2, MIA3, MICAL3, MIDEAS, MINDY1, MINK1, MISP, MKI67, MLF2, MLPH, MLXIPL, MMACHC, MPDZ, MPHOSPH8, MPZL1, MS4A1, MSN, MT1X, MTARC2, MTCL1, MTM1, MTMR10, MTSS1, MTSS2, MVD, MVP, MXRA7, MYADM, MYH10, MYL12B, MYLK, MYO18A, MYO7A, MYO9B, NADK2, NAV1, NAXD, NBAS, NBEAL2, NCF2, NCK1, NCOR2, NDRG2, NDRG3, NEK1, NEK4, NES, NFIA, NFIB, NFIC, NHEJ1, NHSL1, NHSL3, NIPBL, NOS3, NPM1, NSF, NTHL1, NUCB1, NUCLEOLIN, NUDC, NUMB, NUMBL, NUP153, NUP210, OCIAD1, OPTN, OSBP, OTUD4, OTUD5, OXNAD1, OXR1, OXSR1, PABIR2, PACS2, PACSIN3, PAG1, PAK2, PALLD, PALM2AKAP2, PALM3, PALMD, PALS1, PARG, PARP4, PARVA, PBXIP1, PCBD1, PCBP1, PCK1, PCK2, PCM1, PDE11A, PDE3B, PDHX, PDLIM2, PDLIM4, PDLIM7, PDS5A, PDS5B, PEAK1, PEBP1, PECR, PER1, PFKFB1, PFKFB2, PGAM1, PGAM5, PGCKA1, PGD, PGLS, PGM1, PGM2, PGM3, PGM5, PGRMC1, PHACTR4, PHF11, PHF14, PHGDH, PHIP, PHKA2, PHKB, PHLDA2, PHLDB2, PHRF1, PI4KA, PID1, PIEZO1, PIMREG, PIP4P1, PITPNM3, PJA1, PKLR, PKN3, PKP2, PKP4, PLEC, PLEKHA3, PLEKHA5, PLEKHA6, PLEKHA7, PLEKHG2, PLEKHG3, PLEKHO1, PLIN1, PLIN5, PLPBP, PLXNC1, PNP, PNPLA2, PNPLA6, PNPLA7, POF1B, POM121C, PPFIA1, PPFIA3, PPFIBP1, PPIP5K2, PPL, PPM1H, PPP1R12A, PPP1R12B, PPP1R12C, PPP1R13L, PPP1R16A, PPP1R1A, PPP1R3D, PPP4R2, PRAG1, PRCC, PRDM2, PRKAA2, PRKAG2, PRKAR2B, PROSER2, PRP4K, PRPF38B, PRPSAP1, PRR5, PRRC2C, PRRG4, PSD3, PSD4, PTGR1, PTK2, PTPN1, PTPN12, PTPN14, PTPRC, PTS, PUM2, PURB, PXN, PYGL, QDPR, R3HDM2, RAB11FIP1, RAB31, RACGAP1, RAF1, RALGAPA1, RALGAPB, RANBP2, RAPH1, RASAL3, RASGRF2, RASIP1, RB1, RBBP6, RBM10, RBM12B, RBM14, RBM15, RBM33, RBM34, RBM5, RC3H1, RCN1, RECQL4, REEP3, REPS1, REPS2, RFC1, RFTN1, RHBDF1, RHBDF2, RICTOR, RIF1, RIOK2, RNF2, ROBO1, RPL15, RPRD2, RPS20, RPS6, RPS6KA4, RPS8, RRAD, RREB1, RRM2, RRP15, RTKN, RTN3, RTN4, RWDD2B, RXRA, SAAL1, SACK1H, SAFB2, SAMD1, SAMD4B, SAMHD1, SCAF1, SCAMP3, SCCPDH, SCML2, SCNM1, SCRIB, SCRN2, SCYL3, SDF4, SEC14L2, SEC16A, SEC31A, SEMA4B, SEPTIN10, SEPTIN11, SEPTIN7, SEPTIN8, SEPTIN9, SETD1A, SETD2, SETX, SF3B1, SGTB, SH3BP2, SH3KBP1, SH3PXD2A, SH3PXD2B, SHANK3, SHE, SHKBP1, SIK2, SIK3, SIPA1L2, SIPA1L3, SLC12A2, SLC12A4, SLC12A7, SLC16A1, SLC16A3, SLC19A3, SLC27A2, SLC2A2, SLC35C1, SLC38A1, SLC38A4, SLC39A5, SLC43A1, SLC4A2, SLCO1B1, SLCO1B3, SLCO2B1, SLCO4C1, SMARCA4, SMC5, SMG7, SMIM1, SNAP29, SNX17, SNX27, SOD2, SORBS1, SORBS2, SOS2, SOWAHB, SOX5, SP4, SPAG9, SPARCL1, SPATC1L, SPEN, SPHK2, SPP1, SPP2, SPTA1, SPTAN1, SPTBN1, SPTBN2, SQSTM1, SRCIN1, SRGAP1, SRRM1, SRRM2, SRRT, SRSF12, SRSF3, SSH3, STAB2, STARD10, STEAP3, STIM1, STMN1, STOM, STRADB, STX7, SUB1, SUCO, SULT1A1, SVIL, SYNE2, SYNJ2, SYNPO, SYNPO2, TACC1, TAGLN2, TALDO1, TAOK1, TBC1D10B, TBC1D25, TBC1D4, TBXA2R, TCF20, TCOF1, TDRD3, TEAD3, TESK2, TGOLN2, TGS1, THOC5, THRAP3, THUMPD1, TJP2, TK1, TKFC, TLE3, TLN1, TMEM163, TMEM201, TMEM238, TMEM51, TMF1, TMPO, TMX4, TNS1, TNS2, TNS3, TOM1, TOMM20, TOMM34, TOP2A, TOP2B, TP53BP1, TP53BP2, TPD52L1, TPX2, TREX1, TRIM28, TRIP6, TRPM7, TTC7B, TTYH3, TUBA1B, U2AF2, UBAP1, UBAP2L, UBE2O, UBR4, UBTF, UBXN4, UCHL3, UFL1, UGP2, UNC45A, UNG, UPB1, USP20, USP34, USP42, UTP14A, VAV1, VCAN, VCL, VPS54, WASHC2A, WBP11, WDCP, WDR11, WDR44, WDR7, WIPF3, WNK1, XBP1, XPO4, XRCC1, XRCC6, YAF2, YTHDC1, YY1AP1, ZBTB21, ZC3H13, ZC3H18, ZC3H3, ZC3HC1, ZDHHC5, ZFYVE16, ZFYVE26, ZNF106, ZNF638, ZNF800, ZRANB2, ZYX, ZZZ3

Column: 41467_2022_29960_MOESM9_ESM.xlsx-Overall_phosphorylation-gene_id
Caption: phosphorylation sites with and without normalization by overall protein levels. Differential expression analyses revealed **6**  Supplementary Data 6
Genes (853): AAK1, ABCB11, ABCC2, ABCC4, ABHD15, ABI1, ABI2, ABLIM1, ABLIM2, ABLIM3, ACACB, ACBD4, ACOX2, ACSL1, ACSL4, ACSS2, ACTL6A, ADAM10, ADAM9, ADCY6, ADCY9, ADD1, ADH1A, ADH1B, ADH4, ADRM1, AFDN, AGAP2, AGFG1, AGXT2, AHCTF1, AHNAK, AHNAK2, AKAP1, AKAP12, AKAP13, AKT1S1, ALDH1A1, ALDH1L1, ALDH2, ALDOB, ALDOC, AMDHD1, ANKRD17, ANKRD26, ANKRD27, ANKRD28, ANKS1A, ANKS6, ANTXR1, APBB2, APIP, APOA5, APOB, APOL3, AR, ARF4, ARFGAP2, ARFIP1, ARG1, ARHGAP12, ARHGAP21, ARHGAP45, ARHGAP6, ARHGAP9, ARHGEF10L, ARHGEF12, ARHGEF2, ARHGEF28, ARHGEF40, ARL6IP6, ARMC10, ARVCF, ASAP1, ASCC2, ASGR2, ASH1L, ASH2L, ASPDH, ASS1, ASXL2, ATF7, ATG9A, ATN1, ATP11C, ATP13A1, ATXN2L, AUTS2, BAD, BAG3, BAZ2A, BCKDHA, BCKDK, BCL3, BCL9, BCL9L, BCLAF1, BCLAF3, BHMT, BICRA, BLTP1, BLTP3B, BLVRA, BOD1L1, BOK, BPTF, BRD9, BRMS1L, BUD13, C11orf52, C16orf86, C1orf198, C2CD3, CABLES1, CAD, CAMK2B, CAMK2D, CAMK4, CAMSAP3, CAP1, CAP2, CARHSP1, CASKIN2, CAT, CAVIN2, CBL, CBX3, CBX8, CCDC120, CCDC6, CCDC86, CCS, CD163L1, CDC20, CDH11, CDK12, CDK17, CDKN1A, CENPA, CENPC, CEP131, CFL1, CFTR, CGN, CHAF1B, CHAMP1, CHGB, CKAP4, CLCC1, CLCN7, CLDN12, CLDN5, CLIC6, CLIP1, CLIP2, CLN3, CMIP, CNKSR3, CNNM3, CNNM4, CNOT12, CNP, COBL, COBLL1, COG4, COIL, CPEB4, CPS1, CRACD, CRB3, CRTC2, CRTC3, CRYBG3, CSPP1, CTDSPL2, CTNNAL1, CTNND1, CTTNBP2NL, CUL4A, CUL4B, CUL9, CYB5R3, CYP2A6, CYP2B6, CYP2C9, DAB2, DBNL, DBP, DBT, DCDC2, DCLK1, DCXR, DDX17, DDX21, DDX3X, DDX47, DEK, DENND4A, DENND4C, DHCR7, DHX29, DIAPH1, DLC1, DLG1, DNAJC25, DNM1L, DNMT1, DNPH1, DOCK10, DOCK4, DPYSL2, DPYSL3, DSC2, DSN1, DTNA, DTX3L, DUT, DYNC1H1, ECHS1, EDC3, EFNB1, EGFR, EGLN1, EHBP1, EHHADH, EI24, EIF3H, EIF4B, EIF4G3, EIF5B, ELAVL1, ELF3, ELFN1, ELP4, EML3, EML4, EMSY, ENAH, EPB41, EPB41L1, EPB41L5, EPN1, EPS8, EPS8L2, EPS8L3, ERF, ERRFI1, ESPN, EVA1A, EXOC3L1, EXOC3L4, EZH2, FAF1, FAM117B, FAM169A, FAM171A1, FAM53B, FAM53C, FANCD2, FARP1, FBP1, FCHO2, FGA, FGD1, FGD4, FHIP1B, FILIP1L, FIP1L1, FKBP5, FLNA, FLNC, FMO5, FOXK1, FOXK2, FRK, FTCD, FTH1, FUBP3, FXYD1, FYB1, FZD6, GAB2, GAPDH, GAS2, GGT7, GIGYF1, GIGYF2, GIPC2, GIT1, GJB1, GLUD1, GOLGA2, GOLGA3, GOLM1, GOLPH3, GON4L, GORASP2, GPAM, GPATCH8, GPHN, GPI, GPR39, GPRIN3, GRB14, GSTA1, GSTO1, GTF2F1, GTF3C1, GTF3C4, GTSE1, GYS2, H1-0, H1-4, H2AX, HAO2, HCFC1, HDAC4, HDGFL2, HDIP1, HEPACAM, HIRIP3, HIVEP1, HMGA1, HMGCS2, HMGN3, HNRNPA2B1, HNRNPA3, HNRNPK, HNRNPUL2, HRC, HSD17B13, HSP90B1, HSPA4, HSPB1, HSPH1, HTATSF1, HYCC2, IDH1, IFI16, IL32, INCENP, INSR, IQGAP1, IQGAP2, IQSEC1, IRAG1, IRF2BP2, IRS1, IRS2, ISCU, ISOC1, IST1, ITGB1, ITPR2, ITPR3, ITPRID2, ITSN1, JCAD, JUP, KANK1, KANK2, KANSL1, KIAA1217, KIAA1671, KIF1B, KIF1C, KIF20A, KIF3A, KIF5B, KLC1, KLC2, KLF9, KLHDC7A, KMT2A, KMT2D, KMT2E, KPNA2, KSR1, LAD1, LARP1, LARP1B, LCOR, LCP1, LEO1, LIG1, LIMA1, LIME1, LMCD1, LMNA, LMNB1, LMNB2, LMO7, LMOD1, LRRC41, LRRFIP1, LSG1, LSR, MACF1, MACROH2A1, MAGED2, MAGIX, MAP1A, MAP1B, MAP1S, MAP2, MAP2K4, MAP4, MAP7, MAP7D1, MAPK1, MARCKS, MARCKSL1, MAST2, MAST3, MAST4, MBP, MCCC1, MCM2, MCM3AP, MCM9, MCRIP2, MDM2, MEF2D, MEPCE, MFF, MGA, MIA2, MIA3, MICAL3, MIDEAS, MINDY1, MISP, MKI67, MLF2, MLPH, MLXIPL, MMACHC, MPDZ, MPHOSPH8, MPZL1, MS4A1, MSN, MT1X, MTARC2, MTCL1, MTM1, MTSS1, MTSS2, MVD, MVP, MXRA7, MYADM, MYH10, MYL12B, MYLK, MYO18A, MYO7A, MYO9B, NADK2, NAV1, NAXD, NBAS, NBEAL2, NCF2, NCK1, NCOR2, NDRG2, NDRG3, NEK1, NEK4, NES, NFIA, NFIB, NFIC, NHEJ1, NHSL1, NHSL3, NIPBL, NOS3, NPM1, NUCB1, NUCLEOLIN, NUDC, NUMB, NUMBL, NUP153, NUP210, OCIAD1, OPTN, OSBP, OTUD4, OTUD5, OXNAD1, OXR1, OXSR1, PABIR2, PACS2, PACSIN3, PAG1, PAK2, PALLD, PALMD, PALS1, PARG, PARP4, PARVA, PBXIP1, PCBD1, PCBP1, PCK1, PCM1, PDE11A, PDE3B, PDHX, PDLIM2, PDLIM4, PDLIM7, PDS5A, PDS5B, PEAK1, PEBP1, PECR, PER1, PFKFB1, PFKFB2, PGAM1, PGAM5, PGCKA1, PGD, PGLS, PGM1, PGM2, PGM3, PGM5, PGRMC1, PHACTR4, PHF11, PHF14, PHGDH, PHIP, PHKA2, PHKB, PHLDB2, PI4KA, PID1, PIEZO1, PIMREG, PIP4P1, PITPNM3, PJA1, PKN3, PKP2, PKP4, PLEC, PLEKHA3, PLEKHA5, PLEKHA6, PLEKHA7, PLEKHG2, PLEKHG3, PLEKHO1, PLIN1, PLIN5, PLPBP, PLXNC1, PNP, PNPLA2, PNPLA6, PNPLA7, POF1B, POM121C, PPFIA1, PPFIA3, PPFIBP1, PPIP5K2, PPL, PPM1H, PPP1R12A, PPP1R12B, PPP1R12C, PPP1R13L, PPP1R16A, PPP1R1A, PPP1R3D, PPP4R2, PRAG1, PRCC, PRDM2, PRKAA2, PRKAG2, PROSER2, PRP4K, PRPF38B, PRPSAP1, PRR5, PRRC2C, PRRG4, PSD3, PSD4, PTGR1, PTK2, PTPN1, PTPN12, PTPN14, PTS, PUM2, PURB, PXN, PYGL, QDPR, R3HDM2, RAB11FIP1, RAB31, RACGAP1, RAF1, RALGAPA1, RALGAPB, RANBP2, RAPH1, RASAL3, RASGRF2, RASIP1, RB1, RBBP6, RBM10, RBM12B, RBM14, RBM15, RBM33, RBM34, RBM5, RC3H1, RCN1, RECQL4, REEP3, REPS1, REPS2, RFC1, RFTN1, RHBDF1, RHBDF2, RICTOR, RIF1, RIOK2, RNF2, ROBO1, RPL15, RPRD2, RPS20, RPS6, RPS8, RRAD, RREB1, RRM2, RRP15, RTKN, RTN3, RTN4, RWDD2B, RXRA, SAAL1, SAFB2, SAMD4B, SAMHD1, SCAF1, SCCPDH, SCML2, SCRIB, SCRN2, SCYL3, SDF4, SEC14L2, SEC16A, SEC31A, SEMA4B, SEPTIN10, SEPTIN11, SEPTIN7, SEPTIN8, SEPTIN9, SETD1A, SETD2, SETX, SF3B1, SGTB, SH3BP2, SH3KBP1, SH3PXD2A, SH3PXD2B, SHE, SHKBP1, SIK2, SIK3, SIPA1L2, SIPA1L3, SLC12A2, SLC12A4, SLC12A7, SLC16A3, SLC19A3, SLC27A2, SLC2A2, SLC35C1, SLC38A1, SLC38A4, SLC39A5, SLC43A1, SLC4A2, SLCO1B1, SLCO1B3, SLCO2B1, SLCO4C1, SMARCA4, SMC5, SMG7, SMIM1, SNAP29, SNX17, SNX27, SORBS1, SORBS2, SOS2, SOWAHB, SOX5, SP4, SPAG9, SPARCL1, SPEN, SPHK2, SPP1, SPP2, SPTA1, SPTAN1, SPTBN1, SPTBN2, SQSTM1, SRGAP1, SRRM1, SRRM2, SRRT, SRSF12, SRSF3, SSH3, STAB2, STARD10, STEAP3, STIM1, STMN1, STOM, STRADB, STX7, SUB1, SUCO, SULT1A1, SVIL, SYNE2, SYNJ2, SYNPO, SYNPO2, TACC1, TAGLN2, TALDO1, TAOK1, TBC1D10B, TBC1D25, TBC1D4, TBXA2R, TCOF1, TDRD3, TEAD3, TESK2, TGOLN2, TGS1, THOC5, THRAP3, THUMPD1, TJP2, TK1, TKFC, TLE3, TLN1, TMEM163, TMEM201, TMEM238, TMEM51, TMF1, TMPO, TMX4, TNS1, TNS2, TNS3, TOM1, TOMM20, TOMM34, TOP2A, TOP2B, TP53BP1, TP53BP2, TPD52L1, TPX2, TREX1, TRIM28, TRIP6, TRPM7, TTC7B, TTYH3, TUBA1B, U2AF2, UBAP1, UBAP2L, UBE2O, UBR4, UBTF, UBXN4, UCHL3, UFL1, UGP2, UNC45A, UNG, UPB1, USP20, USP34, USP42, UTP14A, VAV1, VCAN, VCL, VPS54, WASHC2A, WBP11, WDCP, WDR11, WDR44, WDR7, WIPF3, XBP1, XPO4, XRCC1, XRCC6, YAF2, YY1AP1, ZBTB21, ZC3H13, ZC3H18, ZC3H3, ZC3HC1, ZDHHC5, ZFYVE16, ZFYVE26, ZNF106, ZNF638, ZNF800, ZRANB2

Column: 41467_2022_29960_MOESM9_ESM.xlsx-Normalized_phosphorylation-gene_name
Caption: phosphorylation sites with and without normalization by overall protein levels. Differential expression analyses revealed **6**  Supplementary Data 6
Genes (431): ABCB11, ABI1, ABLIM1, ACACB, ACAP1, ACTL6A, ADAM10, ADD1, ADH1B, ADH4, ADRM1, AFDN, AGFG1, AHNAK, AHSG, AKAP1, AKAP13, AKT1S1, ANKRD17, ANKS1A, ANXA2, AP3D1, APIP, APOB, APOL3, ARF4, ARFGAP2, ARFGAP3, ARFIP1, ARHGAP12, ARHGAP35, ARHGEF10L, ARHGEF12, ARMC10, ASGR2, ATG9A, ATM, ATP13A1, ATP2B1, BAD, BAZ2A, BCLAF1, BET1, BHMT, C11orf52, C1orf116, CAMK2B, CAMK2D, CARHSP1, CASKIN2, CBX3, CCDC6, CCS, CDC23, CDK12, CEP131, CEP170, CGN, CGNL1, CHCHD6, CKAP4, CLASP1, CLCC1, CLIP1, CLIP2, CNOT12, CNP, COBL, COBLL1, COG4, COIL, CREBBP, CRIP2, CTDSPL2, CTNND1, CYB5R3, CYP3A4, DAB2, DAB2IP, DBNL, DCLK1, DCUN1D5, DDX17, DDX3X, DDX52, DENND2B, DENND4C, DENND6A, DEPTOR, DHX16, DIAPH1, DMAP1, DMTN, DNAJC25, DNAJC8, DNM1L, DNMT1, DNPH1, DOCK10, DOCK4, DOCK7, DPYSL2, DPYSL3, DSC2, DTNA, DTX3L, EI24, EIF2AK4, EIF3H, EIF4B, EIF4ENIF1, EIF5B, ELAVL1, EML3, EML4, EMSY, ENSA, EPB41, EPB41L5, EPPK1, EPS15L1, EPS8L2, EVA1A, EXOC3L4, EZH2, F11R, FABP1, FAM171A1, FARP1, FASN, FCHO2, FGD4, FHIP1B, FKBP5, FLNA, FLNC, FN1, FNBP1, FUBP3, FXR2, FXYD1, GAPDH, GIPC2, GIT1, GJB1, GOLM1, GON4L, GPI, GSTA1, GYS1, HCFC1, HDGFL2, HERC1, HEXIM2, HMGCS1, HMGCS2, HMGN3, HNF1A, HNRNPK, HNRNPUL2, HPS5, HSD17B4, HSP90B1, HSPB6, HTATSF1, IDH1, INSR, INTS3, IQGAP1, IQSEC1, IRS1, IRS2, ITGB1, ITPR3, ITPRID2, KANK1, KDM1B, KIAA1217, KIF1B, KIF1C, KLC2, KLHL22, LAD1, LCP1, LEO1, LIMA1, LMNA, LMO7, LRRFIP1, LSM14A, LSR, MACF1, MACROH2A1, MAGI1, MAP1B, MAP2, MAP2K4, MAP3K4, MAP4, MARCKS, MARCKSL1, MBP, MDC1, MEPCE, MFF, MIA3, MICAL1, MINDY1, MINK1, MPDZ, MPRIP, MT1X, MTARC2, MTMR10, MTSS1, MTSS2, MYH10, MYL12B, MYLK, MYO18A, MYO1F, MYO7A, MYO9B, NBAS, NCF2, NCK1, NCOR1, NELFE, NES, NFIB, NHEJ1, NIPBL, NOS3, NOSIP, NPM1, NRIP2, NUCB1, NUCLEOLIN, NUDC, NUMA1, NUMB, NUMBL, NUP133, NUP153, NUP210, OCIAD1, OSBP, OTUD7B, OXNAD1, OXSR1, PAK2, PALLD, PARN, PARVA, PATJ, PAWR, PCBP1, PCM1, PDLIM2, PDS5A, PFAS, PFKFB1, PGAM5, PGD, PGM2, PGRMC1, PGRMC2, PHB2, PHF6, PHLDB2, PI4KA, PID1, PIP4P1, PKLR, PKP2, PKP4, PLCG1, PLEC, PLEKHA5, PLEKHA6, PNPLA6, POLDIP3, PPFIBP1, PPFIBP2, PPIP5K2, PPL, PPP1R12A, PPP1R12C, PPP1R1A, PPP3CB, PPP4R2, PRKAB1, PRKD2, PROX1, PRPSAP1, PRRC2A, PRRC2B, PTK2, PTPN12, PTS, PURB, PVR, PWP1, PXN, RAB11FIP1, RAF1, RAI14, RALGAPB, RANBP2, RAPGEF1, RAPH1, RASIP1, REPS2, RICTOR, RIPK2, RMC1, RPL24, RPRD2, RPS20, RPS6, RPS6KA3, RPS8, RTN1, RTN3, RTN4, RXRA, SACK1H, SCAF11, SCAMP3, SCCPDH, SCRIB, SCYL3, SDAD1, SDF4, SEC16A, SEC31A, SEMA4B, SEMA4G, SEPTIN10, SEPTIN11, SEPTIN9, SETD1A, SETX, SF3B1, SH3PXD2B, SHROOM1, SIK3, SIN3A, SLAIN2, SLC12A2, SLC12A4, SLC16A1, SLC38A10, SLC38A4, SLCO1B3, SLCO2B1, SNAP29, SNX27, SOD2, SORBS2, SP110, SPG11, SPP2, SPTA1, SPTAN1, SPTBN1, SPTBN2, SQSTM1, SRRM2, SRRT, SSH3, STBD1, STIM1, STK10, STMN1, STMN2, STUB1, SVIL, SYNPO, SYNRG, SZT2, TACC1, TACC2, TALDO1, TAOK1, TBC1D1, TBC1D15, TGFB1I1, TGOLN2, THRAP3, THUMPD1, TJP2, TLN1, TMEM192, TMEM238, TMPO, TMX4, TNS1, TNS2, TNS3, TOM1, TOP2B, TP53BP1, TP53BP2, TRIM28, TRIP6, TTC33, TTC7B, UBR5, UCHL3, UFD1, UFL1, UGDH, VCAN, VCL, VCPIP1, WBP11, WDR11, WDR44, WDR7, WFS1, WIZ, WNK1, XPO4, XRCC1, YAF2, YTHDC1, ZC3H11A, ZC3HC1, ZNF638, ZRANB2

Column: 41467_2022_29960_MOESM9_ESM.xlsx-Normalized_phosphorylation-gene_id
Caption: phosphorylation sites with and without normalization by overall protein levels. Differential expression analyses revealed **6**  Supplementary Data 6
Genes (405): ABCB11, ABI1, ABLIM1, ACACB, ACTL6A, ADAM10, ADD1, ADH1B, ADH4, ADRM1, AFDN, AGFG1, AHNAK, AHSG, AKAP1, AKAP13, AKT1S1, ANKRD17, ANKS1A, ANXA2, AP3D1, APIP, APOB, APOL3, ARF4, ARFGAP2, ARFGAP3, ARFIP1, ARHGAP12, ARHGEF10L, ARHGEF12, ARMC10, ASGR2, ATG9A, ATM, ATP13A1, ATP2B1, BAD, BAZ2A, BCLAF1, BET1, BHMT, C11orf52, C1orf116, CAMK2B, CAMK2D, CARHSP1, CASKIN2, CBX3, CCDC6, CCS, CDC23, CDK12, CEP131, CGN, CGNL1, CHCHD6, CKAP4, CLASP1, CLCC1, CLIP1, CLIP2, CNOT12, CNP, COBL, COBLL1, COG4, COIL, CREBBP, CRIP2, CTDSPL2, CTNND1, CYB5R3, CYP3A4, DAB2, DAB2IP, DBNL, DCLK1, DCUN1D5, DDX17, DDX3X, DENND2B, DENND4C, DENND6A, DEPTOR, DIAPH1, DMAP1, DMTN, DNAJC25, DNM1L, DNMT1, DNPH1, DOCK10, DOCK4, DOCK7, DPYSL2, DPYSL3, DSC2, DTNA, DTX3L, EI24, EIF2AK4, EIF3H, EIF4B, EIF4ENIF1, EIF5B, ELAVL1, EML3, EML4, EMSY, ENSA, EPB41, EPB41L5, EPPK1, EPS15L1, EPS8L2, EVA1A, EXOC3L4, EZH2, F11R, FABP1, FAM171A1, FARP1, FASN, FCHO2, FGD4, FHIP1B, FKBP5, FLNA, FLNC, FN1, FNBP1, FUBP3, FXR2, FXYD1, GAPDH, GIPC2, GIT1, GJB1, GOLM1, GON4L, GPI, GSTA1, GYS1, HCFC1, HDGFL2, HERC1, HEXIM2, HMGCS1, HMGCS2, HMGN3, HNF1A, HNRNPK, HNRNPUL2, HSD17B4, HSP90B1, HSPB6, HTATSF1, IDH1, INSR, IQGAP1, IQSEC1, IRS1, IRS2, ITGB1, ITPR3, ITPRID2, KANK1, KDM1B, KIAA1217, KIF1B, KIF1C, KLC2, KLHL22, LAD1, LCP1, LEO1, LIMA1, LMNA, LMO7, LRRFIP1, LSR, MACF1, MACROH2A1, MAP1B, MAP2, MAP2K4, MAP3K4, MAP4, MARCKS, MARCKSL1, MBP, MEPCE, MFF, MIA3, MICAL1, MINDY1, MPDZ, MPRIP, MT1X, MTARC2, MTSS1, MTSS2, MYH10, MYL12B, MYLK, MYO18A, MYO1F, MYO7A, MYO9B, NBAS, NCF2, NCK1, NCOR1, NES, NFIB, NHEJ1, NIPBL, NOS3, NOSIP, NPM1, NRIP2, NUCB1, NUCLEOLIN, NUDC, NUMA1, NUMB, NUMBL, NUP153, NUP210, OCIAD1, OSBP, OTUD7B, OXNAD1, OXSR1, PAK2, PALLD, PARVA, PATJ, PAWR, PCBP1, PCM1, PDLIM2, PDS5A, PFAS, PFKFB1, PGAM5, PGD, PGM2, PGRMC1, PGRMC2, PHB2, PHF6, PHLDB2, PI4KA, PID1, PIP4P1, PKP2, PKP4, PLCG1, PLEC, PLEKHA5, PLEKHA6, PNPLA6, POLDIP3, PPFIBP1, PPFIBP2, PPIP5K2, PPL, PPP1R12A, PPP1R12C, PPP1R1A, PPP3CB, PPP4R2, PRKAB1, PRKD2, PROX1, PRPSAP1, PTK2, PTPN12, PTS, PURB, PVR, PWP1, PXN, RAB11FIP1, RAF1, RAI14, RALGAPB, RANBP2, RAPGEF1, RAPH1, RASIP1, REPS2, RICTOR, RIPK2, RMC1, RPL24, RPRD2, RPS20, RPS6, RPS6KA3, RPS8, RTN1, RTN3, RTN4, RXRA, SCAF11, SCCPDH, SCRIB, SCYL3, SDAD1, SDF4, SEC16A, SEC31A, SEMA4B, SEMA4G, SEPTIN10, SEPTIN11, SEPTIN9, SETD1A, SETX, SF3B1, SH3PXD2B, SHROOM1, SIK3, SIN3A, SLAIN2, SLC12A2, SLC12A4, SLC38A10, SLC38A4, SLCO1B3, SLCO2B1, SNAP29, SNX27, SORBS2, SP110, SPG11, SPP2, SPTA1, SPTAN1, SPTBN1, SPTBN2, SQSTM1, SRRM2, SRRT, SSH3, STBD1, STIM1, STK10, STMN1, STMN2, STUB1, SVIL, SYNPO, SZT2, TACC1, TACC2, TALDO1, TAOK1, TBC1D1, TBC1D15, TGFB1I1, TGOLN2, THRAP3, THUMPD1, TJP2, TLN1, TMEM192, TMEM238, TMPO, TMX4, TNS1, TNS2, TNS3, TOM1, TOP2B, TP53BP1, TP53BP2, TRIM28, TRIP6, TTC33, TTC7B, UBR5, UCHL3, UFD1, UFL1, UGDH, VCAN, VCL, VCPIP1, WBP11, WDR11, WDR44, WDR7, WFS1, WIZ, XPO4, XRCC1, YAF2, ZC3H11A, ZC3HC1, ZNF638, ZRANB2

Column: 41467_2022_29960_MOESM8_ESM.xlsx-Sheet_1-hgnc; 41467_2022_29960_MOESM8_ESM.xlsx-Sheet_1-ensembl_gene_id
Caption: amplified peaks and 11 recurrently deleted peaks (Supplementary Fig. 8 and Supplementary Data 4), **5**  Supplementary Data 5
Genes (136): ABCD4, ACADVL, ADAR, ALYREF, ANKFY1, ARMC1, ASGR2, ATP6V1C1, BPNT1, BYSL, C1QBP, C8orf82, CACYBP, CAND1, CARHSP1, CCAR2, CD2AP, CDH2, CERS2, CHD1L, CHMP4B, CKAP4, COA6, COQ9, CPNE1, CPNE3, CRK, CSNK2A1, CYB5R1, DARS2, DDX27, DEK, DERL1, DIAPH1, DNAJA2, DYNC1LI2, EIF3I, EIF4G2, EPHX1, EPHX2, ERGIC1, ERI3, ERLIN2, EZR, FAM185A, FLAD1, GCSH, GGH, GLO1, GLOD4, GNPAT, GOPC, GRB2, GSR, HDGF, HMGN2, HMGN3, HSPA9, IRGQ, KIF13B, LACTB2, LAMC1, LPGAT1, LRRC47, LYPLA1, LYPLAL1, LZIC, MPDU1, MTDH, MYO1C, NAT1, NENF, NOC2L, NSUN2, NUCKS1, NUDCD1, NUP50, P4HB, PARK7, PARP1, PCBD2, PEA15, PEX11B, PGM3, PMPCB, PNPLA8, PPIL1, PPOX, PPP2R2A, PPP4R1, PRKAB2, PRKDC, PRPSAP1, PTDSS1, RAN, RER1, RMND1, RNPEP, RRM2B, RRS1, SCO1, SDHB, SEC24A, SERPINB6, SET, SF3B4, SFT2D2, SHPK, SLC25A11, SLC25A13, SLC25A5, SLC39A14, SNTB1, SNX27, SNX3, SNX9, SQLE, SRSF9, SYNCRIP, TARS2, TCP1, TFB2M, TLN1, TOR1AIP2, TPD52, TRAM1, TSR1, UBQLN4, UFC1, UQCRQ, UTP18, VDAC1, VTA1, XPO5, YWHAB, YWHAZ

Column: 41467_2022_29960_MOESM11_ESM.xlsx-Overall_phospho_sig_kinases-Kinase_Gene
Caption: PKACA/G (PRKACA/G), PKCA/Z (PRKCA/Z) and SGK1 showed reduced activity (Fig. 3c and Supplementary Data **8**)  Supplementary Data 8
Genes (19): AURKA, CDK1, CDK2, CDK5, CDK7, CSNK2A1, CSNK2A2, MAPK1, MAPK13, MAPK3, MARK1, NEK2, PLK1, PRKACA, PRKACG, PRKCA, PRKCZ, SGK1, TTK

Column: 41467_2022_29960_MOESM11_ESM.xlsx-Overall_phospho_up_substrates-Kinase_Gene
Caption: PKACA/G (PRKACA/G), PKCA/Z (PRKCA/Z) and SGK1 showed reduced activity (Fig. 3c and Supplementary Data **8**)  Supplementary Data 8
Genes (12): AURKA, CDK1, CDK2, CDK5, CDK7, CSNK2A1, CSNK2A2, MAPK1, MAPK3, MARK1, NEK2, TTK

Column: 41467_2022_29960_MOESM11_ESM.xlsx-Overall_phospho_up_substrates-Substrate_Gene
Caption: PKACA/G (PRKACA/G), PKCA/Z (PRKCA/Z) and SGK1 showed reduced activity (Fig. 3c and Supplementary Data **8**)  Supplementary Data 8
Genes (21): CDC20, CDKN1A, CHAF1B, COIL, HMGA1, HSP90B1, INCENP, LMNA, MAP1B, MAP2, MAP4, MCM2, MDC1, NES, NUCLEOLIN, RACGAP1, RB1, STX4, SUB1, TOP2A, TPX2

Column: 41467_2022_29960_MOESM11_ESM.xlsx-Overall_phospho_down_substrate-Kinase_Gene
Caption: PKACA/G (PRKACA/G), PKCA/Z (PRKCA/Z) and SGK1 showed reduced activity (Fig. 3c and Supplementary Data **8**)  Supplementary Data 8
Genes (5): PRKACA, PRKACG, PRKCA, PRKCZ, SGK1

Column: 41467_2022_29960_MOESM11_ESM.xlsx-Overall_phospho_down_substrate-Substrate_Gene
Caption: PKACA/G (PRKACA/G), PKCA/Z (PRKCA/Z) and SGK1 showed reduced activity (Fig. 3c and Supplementary Data **8**)  Supplementary Data 8
Genes (8): GJB1, ITGB1, NDRG2, PFKFB1, PHGDH, PLIN1, PPP1R1A, TBXA2R

Column: 41467_2022_29960_MOESM11_ESM.xlsx-Normalized_phspho_sig_kinases-Kinase_Gene
Caption: PKACA/G (PRKACA/G), PKCA/Z (PRKCA/Z) and SGK1 showed reduced activity (Fig. 3c and Supplementary Data **8**)  Supplementary Data 8
Genes (10): AURKA, CDK1, CDK2, CDK5, CSNK2A2, GSK3B, MAPK1, MAPK3, PRKACG, PRKCA

Column: 41467_2022_29960_MOESM11_ESM.xlsx-Norm_phospho_up_substrates-Kinase_Gene
Caption: PKACA/G (PRKACA/G), PKCA/Z (PRKCA/Z) and SGK1 showed reduced activity (Fig. 3c and Supplementary Data **8**)  Supplementary Data 8
Genes (9): CDK1, CDK2, CDK5, CSNK2A2, GSK3B, MAPK1, MAPK3, PRKACG, PRKCA
